Paper: PMC10175838
Gene lists read by software from the paper's tables and supplementary files (Rummagene). Names were converted to human gene symbols, whatever the organism studied; row order is not kept.

Column: fonc-13-1178945.nxml--Mutation_Genes
Caption: MYC, FGFR1, WRN, EXT1, NBN, RECQL4 and deletions (FLT4, MAP2K2, DOT1L, STK11, GNA11) ( **Table 1**)  Genetic mutations of DNA-based next generation sequencing (NGS) in the caseNTRK1CDK6PMS2METEGFRBRAFMLL3MYCFGFR1WRNEXT1NBNRECQL4FLT4MAP2K2DOT1LSTK11GNA11MEF2D-NTRK1
Genes (18): CDK6, EGFR, KMT2C, STK11, NBN, FGFR1, GNA11, MYC, EXT1, MAP2K2, FLT4, PMS2, WRN, DOT1L, NTRK1, MET, RECQL4, BRAF
